Paper: PMC11770546 (part 1 of 2)
Gene lists read by software from the paper's tables and supplementary files (Rummagene). Names were converted to human gene symbols, whatever the organism studied; row order is not kept.

Column: mmc2.xlsx-TNK-gene
Genes (529): ACSL4, ACTR2, ACTR3, ADPRS, ADSS2, AFF4, AGO3, AIMP1, AKAP13, ANKRD12, ANKRD17, ANKRD44, APBB1IP, API5, ARF4, ARF6, ARGLU1, ARHGAP45, ARHGDIB, ARHGEF3, ARID4A, ARID4B, ARPC2, ARPC3, ARPC5, ARPP19, ATF1, ATP2A2, ATP5MG, ATP6V0A2, ATRX, AZI2, B3GNT2, B3GNT5, BABAM2, BAK1, BAZ1B, BCAP29, BCLAF1, BLMH, BOD1L1, BPTF, BRWD1, BTF3, BTF3L4, C1QBP, CAB39, CALM2, CAPN11, CAPRIN1, CAPZA1, CAPZA2, CAPZB, CARHSP1, CBFB, CBLB, CBX3, CCAR1, CCDC88A, CCDC88C, CCL20, CCL26, CCNL1, CCT2, CCT4, CCT5, CD2, CD247, CD3E, CD44, CD47, CD7, CD82, CDC42SE2, CDK13, CDK5RAP2, CDKN1B, CEBPD, CELF2, CFLAR, CHD2, CHD4, CHGA, CIRBP, CLINT1, CMIP, CNBP, CNN2, CNOT1, CNOT6, CNOT6L, CNTRL, CREBBP, CRLF3, CSDC2, CSDE1, CTBP1, CTCF, CUL4B, CXCR4, CXCR6, CYTIP, DARS1, DAZAP1, DDX3X, DDX46, DEK, DGKD, DHX15, DIAPH2, DKC1, DNAJA1, DNAJA2, DNAJA4, DOCK10, DOCK2, DOCK8, DOT1L, DRAM2, DSTN, DTYMK, DUSP10, DYNC1H1, EEF1A1, EEF1B2, EEF1D, EEF2, EIF3A, EIF3B, EIF3F, EIF3H, EIF3L, EIF3M, EIF4A2, EIF4A3, EIF4G2, ELF1, EMB, ERH, ERO1B, ETNK1, ETS1, EVI2A, EVL, FAM13B, FAU, FBRSL1, FGFR1OP2, FKBP1A, FKBP4, FMNL1, FNBP1, FOXK1, FOXO1, FRYL, FUBP1, FYB1, FYN, G3BP1, GABRB3, GATA3, GLCCI1, GLO1, GLYR1, GMPS, GNA13, GNAI3, GNAS, GNB4, GPCPD1, GPR171, GSK3B, GTF2H5, HBP1, HDAC2, HERC1, HEXIM1, HIPK1, HIVEP2, HMGB1, HMGB2, HMGN1, HMGN2, HMGN3, HNRNPA2B1, HNRNPA3, HNRNPAB, HNRNPDL, HNRNPH1, HNRNPM, HNRNPR, HNRNPU, HPCAL1, HSP90AA1, HSPA4, HSPA4L, HSPA8, ID2, IGF2BP3, IKZF1, IL16, IL2RB, IPO7, IRF1, IRF2, IRF2BP2, IRX1, IWS1, JADE2, JAK1, JMJD1C, KANSL1, KCTD2, KIF26B, KLF13, KLF2, KLF6, KMT2A, KMT2C, KMT2E, KPNA4, KRAS, LAMP3, LASP1, LBH, LBR, LCP2, LDHB, LIMD2, LPIN2, LPXN, LSP1, LUC7L3, MAF, MAFK, MAP1LC3B, MAP3K8, MAPK1, MAPRE2, MATR3, MBNL1, MBNL3, MEF2A, MFF, MITD1, MLF2, MOB3A, MORC3, MPHOSPH6, MPHOSPH8, MRPL44, MTPN, MXD4, MYH9, NAA15, NACA, NAP1L1, NAP1L4, NCALD, NCOR1, NDFIP2, NDUFA12, NFATC3, NHERF1, NIPBL, NMRAL1, NONO, NOP58, NPM1, NR4A2, NR4A3, NUCB2, NUCKS1, NUCLEOLIN, OGT, PABPC1, PAFAH1B1, PAK2, PANK3, PARK7, PARVG, PDAP1, PDE3B, PDE4D, PDPK1, PELI1, PHB2, PHF3, PIK3C2A, PIK3R1, PIP4K2A, PITPNC1, PNISR, POLE3, POLG2, POLR2L, PPIG, PPIH, PPP1CB, PPP1R12A, PPP2CA, PPP2R2D, PPP2R5E, PPP4R3B, PPP6R3, PREX1, PRKACB, PRPF38B, PRPF40A, PRRC2B, PRRC2C, PSIP1, PSMA1, PSMA6, PSTPIP1, PTEN, PTGES3, PTH1R, PTMA, PTP4A1, PTPN1, PTPN2, PTPN22, PTPN6, PTPRC, RAB21, RAB22A, RAB2A, RAB8B, RAC2, RACK1, RAP1B, RASA2, RASGEF1A, RASSF5, RBBP6, RBL2, RBM25, RBM26, RBM39, RBM5, RBMX, RILPL2, RNF144A, ROCK1, RPL10A, RPL12, RPL13, RPL14, RPL15, RPL18A, RPL19, RPL21, RPL22, RPL22L1, RPL23, RPL23A, RPL24, RPL26L1, RPL27, RPL27A, RPL29, RPL3, RPL30, RPL31, RPL32, RPL34, RPL35, RPL35A, RPL36, RPL37, RPL37A, RPL38, RPL39, RPL4, RPL5, RPL7, RPL7A, RPL8, RPL9, RPLP0, RPLP1, RPLP2, RPS10, RPS11, RPS12, RPS13, RPS14, RPS15, RPS15A, RPS16, RPS17, RPS2, RPS20, RPS21, RPS23, RPS24, RPS25, RPS26, RPS27A, RPS28, RPS29, RPS3, RPS3A, RPS6, RPS6KA1, RPS6KA3, RPS7, RPS8, RPSA, RTF1, RTF2, RUNX2, SAMSN1, SAP30L, SDE2, SDF4, SEPTIN6, SEPTIN7, SEPTIN9, SERBP1, SERINC5, SESN1, SET, SF3A1, SF3B1, SFPQ, SH3BGRL, SH3KBP1, SHISA5, SIK1, SKP1, SLA, SLC25A5, SLC38A1, SLC4A7, SLTM, SLU7, SMAP1, SMARCA2, SMC3, SMC4, SNRK, SNRPB2, SNRPC, SON, SPEN, SPTY2D1, SREK1, SRP72, SRSF11, SRSF2, SRSF6, SSB, SSBP3, STAT1, STK17A, STK17B, STK26, STMN1, SUMO2, SUN2, SUPT4H1, SURF4, SUSD3, SYNCRIP, SYTL3, TAF3, TAGAP, TAOK3, TCERG1, TCP1, TENT5A, TET1, THOC2, THRAP3, THYN1, TIPARP, TMEM123, TMEM131, TMEM156, TMX1, TNFRSF18, TNFSF11, TNFSF8, TNRC6C, TOMM22, TOMM7, TOP2B, TOX2, TPR, TPRG1L, TPT1, TRA2B, TRAF5, TRIM24, TUBB4B, U2AF1, U2SURP, UBASH3B, UBE2A, UBE2D3, UBE2N, UBE2Q2, UHRF1, UPF1, UPF2, URI1, URM1, USP14, VCPIP1, VEPH1, VEZF1, WBP1L, WIPF1, WNK1, XPO1, XPO6, YBX1, YTHDC1, YTHDF1, YWHAB, YWHAQ, ZC3H12D, ZC3H13, ZC3H15, ZCCHC2, ZFP36L1, ZNRF2

Column: mmc2.xlsx-Kupffer_cells-gene
Genes (521): ABCC5, ABHD12, ABHD6, ACBD3, ACO1, ACP2, ADAP2, AFG3L2, AGTRAP, AKAP13, AKIRIN2, AKR1A1, ALS2CL, AMFR, AOAH, AP2M1, AP3B1, AP3D1, APLP2, APOO, APP, APPL2, ARF1, ARFGAP3, ARHGAP12, ARHGAP17, ARL1, ARL4C, ARL6IP1, ARL6IP5, ARPC1B, ARPC3, ARSB, ASAH1, ATP11C, ATP13A3, ATP1A1, ATP1B1, ATP1B3, ATP2A2, ATP2B1, ATP5IF1, ATP6AP1, ATP6AP2, ATP6V0A1, ATP6V0C, ATP6V0E1, ATP6V1B2, ATP6V1C1, ATP6V1D, ATP6V1E1, ATP6V1G1, ATP6V1H, ATXN1, AZIN1, B2M, BACH1, BASP1, BCAT1, BCL2L10, BEND6, BHLHE40, BLTP1, BORCS6, BPI, BRI3, BTK, C1QA, C1QB, C1QC, C3AR1, CACUL1, CADM1, CALCRL, CALM1, CAMK2D, CAMK2G, CANX, CAPZA2, CASR, CAT, CBL, CBLB, CCDC126, CCDC71L, CCDC93, CCNC, CCND1, CD164, CD200R1, CD28, CD36, CD58, CD74, CD80, CD83, CDC42SE2, CDH5, CEBPA, CEBPB, CERK, CERS2, CERT1, CFAP97, CHP1, CHST13, CIB1, CISD2, CLIP1, CLN8, CMBL, CNDP2, COMT, CPEB2, CPEB4, CREBRF, CREG1, CREM, CRYL1, CSF1R, CTBS, CTSA, CTSB, CTSC, CTSD, CTSH, CTSS, CTSZ, CXCL8, CYFIP1, CYRIA, CYRIB, CYSTM1, DAP, DAZAP2, DDOST, DENND11, DIP2B, DNAJC13, DNAJC5, DNAJC8, DNASE1L3, DNASE2B, DOCK4, DPP7, DRAM1, DRAM2, DSE, DST, DUSP7, EDEM1, EEA1, EHD4, EIF4G3, ELL, EPN2, EPS15, ERGIC1, ERLIN2, ERRFI1, ESR1, ETS2, EVL, FAM32A, FBXO31, FCHO2, FERMT1, FGD4, FGL2, FILIP1L, FNDC3A, FNDC3B, FNIP1, FOXJ2, FOXN2, FOXO3, FTH1, FUCA2, FYB1, FZD6, GADD45B, GALNT1, GAS6, GLG1, GMFB, GNB1, GNG5, GNPDA1, GNPTAB, GNS, GP1BA, GPER1, GPI, GPR34, GPX1, GPX4, GRB2, GSDMA, GSTO1, HADH, HAGH, HBEGF, HBP1, HCK, HDAC7, HEBP1, HERC2, HERPUD1, HIPK2, HMOX1, HOPX, HPRT1, HS6ST1, HSD17B12, HSP90B1, HTRA1, HYOU1, ICOSLG, ID2, ID3, IDH1, IFI30, IFITM2, IFNAR2, IFNGR1, IFNGR2, IGF2R, IGSF6, IL1R2, IL4I1, INSIG1, IPMK, ITGA4, ITGAV, ITPRIPL2, ITSN1, KAT2B, KCNK5, KCNN2, KDELR2, KLF6, KTN1, LAMP1, LAMP3, LAPTM4A, LAPTM5, LARP4B, LCOR, LCP1, LEPROT, LFNG, LGALS3, LGMN, LIMA1, LIPA, LITAF, LRP1, LRPAP1, LRRC59, LRRFIP1, LY96, LYN, LYPLA1, LYSET, M6PR, MAFB, MAGT1, MAP1LC3B, MAP2K1, MAP3K8, MAP7D3, MAPK11, MAPKAPK2, MARCKS, MARCO, MBNL3, MCF2L, MCTP1, MDH1, ME1, ME2, MECR, MEMO1, MEX3C, MFAP3, MFSD1, MFSD11, MGLL, MGST1, MGST3, MITF, MLKL, MPEG1, MPP1, MPZL1, MRPL33, MRPS6, MTDH, MTPN, MTSS1, MYLIP, MYO9A, N4BP2L1, NABP1, NADK, NAMPT, NCF1, NCF4, NCOR2, NDEL1, NDFIP1, NDUFS8, NECAP1, NECAP2, NFAM1, NFKBIA, NFKBIZ, NHLRC3, NINJ1, NMI, NPC2, NPL, NR1D2, NRIP1, NRP1, NRP2, NUAK1, NUS1, OLFML1, OPTN, OSBPL11, OSGIN1, OSTM1, P4HA1, PAG1, PARD3B, PARK7, PARVB, PDCD6, PDE6D, PDIA4, PDIA6, PDXK, PECAM1, PEPD, PFN2, PGAP1, PIK3AP1, PIK3R5, PIM3, PLA2G15, PLA2R1, PLBD1, PLCXD1, PLEKHB2, PLOD2, PLXNC1, PPARG, PPFIBP1, PPIB, PPP3CA, PRCP, PRELID1, PREX1, PTAFR, PTGS2, PTPRE, PXN, QKI, RAB14, RAB1A, RAB20, RAB30, RAB32, RAB3IL1, RAB5A, RAB7A, RALGDS, RAP2C, RAPGEF2, RAPGEF6, RBM47, RCBTB1, RCSD1, RHOA, RHOQ, RIC8B, RNASET2, RNF13, RNF135, RNF19B, RPS6KA3, RXRA, SAMHD1, SAR1B, SASH1, SAT1, SCARB2, SCP2, SCPEP1, SDC4, SDCBP, SDF2L1, SDHA, SDHD, SEC14L1, SEC24A, SEC24C, SEC61A1, SEL1L3, SELENOP, SEMA7A, SERINC1, SERINC3, SERP1, SESN3, SFT2D1, SGK3, SGMS1, SH2B2, SH3BGRL3, SH3KBP1, SIK1, SKAP2, SLC11A2, SLC15A4, SLC16A7, SLC2A6, SLC38A6, SLC40A1, SLC43A2, SLC44A2, SLC45A4, SLC48A1, SLC5A3, SLC7A6, SMAP2, SMIM14, SMIM30, SMS, SNAP29, SNX10, SPG21, SPI1, SPPL2A, SPRED1, SQSTM1, SRGAP2, SRGN, STOM, STT3A, SUCLG1, SUCLG2, SURF4, SWAP70, TBC1D14, TBXAS1, TCF7L2, TCIRG1, TET2, TGOLN2, THBD, THEMIS2, TM9SF2, TMBIM4, TMBIM6, TMEM123, TMEM127, TMEM167A, TMEM41B, TMEM50B, TMEM59, TMEM9B, TMSB4X, TMTC1, TNFRSF11A, TNIP2, TNKS2, TOMM5, TOR4A, TP53INP1, TPD52, TRAPPC2L, TRAPPC3, TRIB1, TSPAN18, TSPAN3, TTYH3, TUBB6, TVP23B, TXN, TXNL1, UBE2B, UBE2R2, UBQLN4, UBXN4, UFM1, ULK2, USP15, USP8, VAPB, VCAM1, VEGFA, VMA21, VMP1, VPS26A, VPS35, VSIG4, WASF3, WDFY3, WDR45B, WSB1, YIPF5, ZC3H12A, ZDHHC14, ZDHHC7, ZEB2, ZFAND2A, ZFAND6, ZFP36L1, ZFYVE21

Column: mmc2.xlsx-Hepatocytes1-gene
Genes (531): ABHD6, ABI1, ABR, ABRACL, ACAP2, ACO1, ACP2, ACSBG2, ACSL1, ACSS2, ACTB, ACTR2, ACTR3, ADAM10, ADIPOR2, ADORA2B, AHCYL2, AKAP13, AKIRIN2, ALOX5AP, ALS2CL, ANKRD11, ANTXR2, ANXA1, ANXA11, ANXA2, ANXA5, AOAH, AP3D1, APBB1IP, APLP2, APPL2, ARCN1, ARF1, ARF6, ARHGAP17, ARHGAP45, ARHGDIB, ARID5B, ARL4C, ARL6IP5, ARPC1B, ARPC2, ARPC3, ARPC5, ASAH1, ASS1, ATF3, ATF4, ATP13A3, ATP1A1, ATP1B1, ATP1B3, ATP2A2, ATP2B1, ATP6AP1, ATP6AP2, ATP6V0C, ATP6V0E1, ATP6V1B2, ATP6V1C2, ATP6V1D, ATP6V1E1, ATP6V1G1, ATP6V1H, ATRN, ATXN1, AZIN1, B3GNT2, BACH1, BASP1, BAZ1A, BCL2A1, BHLHE40, BIRC2, BLMH, BMP2K, BNIP3, BORCS6, BRI3, BTG2, BTK, C1QA, C1QB, C1QC, CAB39, CALM1, CAPZA2, CARD9, CARHSP1, CARS1, CAST, CBL, CCDC126, CCDC71L, CCNG2, CCNI, CCNL1, CCNL2, CD164, CD2, CD200R1, CD44, CD47, CD58, CD74, CD80, CD81, CD83, CD9, CD99, CEBPB, CEBPD, CERK, CERS2, CHP1, CHST13, CLIP1, CLTC, CMIP, CMPK2, CNDP2, CNOT9, COTL1, CPEB4, CPT1A, CREM, CRYZL1, CSF1R, CTNNB1, CTSA, CTSB, CTSC, CTSS, CTSZ, CUX1, CXCL8, CYFIP1, CYRIB, CYSTM1, DAP, DAZAP2, DDX60, DENND1B, DENND4A, DIAPH2, DNAJC13, DNAJC5, DNAJC7, DOCK10, DRAM1, DRAM2, DRD4, DSTN, DTX3L, DUSP1, DUSP7, ECM1, EFHD1, EHD4, EIF4G3, EIF5B, ELL, EMP1, ENO1, EPN2, EPSTI1, ERO1A, ERP44, ERRFI1, ETS2, F13A1, FABP3, FBXL5, FBXO31, FBXW11, FGL2, FILIP1L, FMNL1, FNDC3A, FNIP1, FOS, FOSL2, FOXJ2, FTH1, FUCA2, FUNDC2, FZD6, G0S2, G3BP2, GABARAPL1, GADD45B, GAPDH, GCH1, GDI2, GINM1, GLIPR2, GLRX, GMFB, GNA13, GNAI2, GNB1, GPI, GPR132, GPR137B, GPX1, GRB2, GSDMA, GUSB, HADH, HBEGF, HERPUD1, HES4, HIF1A, HIPK2, HIPK3, HOPX, HPCAL1, HPRT1, HRAS, ICOSLG, ID2, IER5, IFI30, IFIH1, IFNGR1, IFNGR2, IFRD1, IGF1R, IGF2BP3, IL18, IL18R1, IL1R2, IL1RAP, IL4I1, INHBA, IRAK2, IRF2BP2, IRX1, ITGA4, ITGAV, ITSN1, IVNS1ABP, JMJD1C, JUN, JUND, KCNK5, KDM7A, KLF10, KLF13, KLF2, KLF6, KTN1, LAPTM4A, LAPTM5, LARP4B, LCP1, LDHA, LEPROT, LFNG, LGALS1, LGALS3, LITAF, LMNB1, LNPEP, LPAR6, LPXN, LRP1, LRPAP1, LRRK2, LTA4H, LY75, LY86, LYN, LYSET, LYZ, M6PR, MAFB, MAFF, MAFK, MAP1LC3B, MAP2K3, MAP3K8, MAP7D3, MAPK14, MAPK6, MAPKAPK2, MAPRE1, MARCHF1, MARCHF2, MARCHF6, MARCKS, MBNL3, MBOAT1, MCL1, ME2, MECR, METRNL, MEX3C, MGST1, MID1IP1, MIER1, MIF, MPEG1, MPP1, MRPL30, MTDH, MTPN, MYO1F, MYO9B, MYOF, NABP1, NADK, NAGA, NAMPT, NARS1, NCF2, NCF4, NCOR2, NDEL1, NDFIP1, NDUFS8, NFAM1, NFE2L2, NFIL3, NFKB1, NFKBIA, NFKBIE, NFKBIZ, NINJ1, NMI, NOCT, NOS2, NOTCH2, NPC2, NR4A2, NR4A3, NRK, NRROS, NUAK1, NUGGC, OAT, OAZ1, ODC1, OGFR, OSBPL11, P4HA1, PAK2, PAQR8, PCGF5, PDCD6, PECAM1, PFKFB3, PGD, PGK1, PIK3AP1, PIK3CB, PIK3R5, PIM1, PIM3, PITPNA, PKM, PLA2R1, PLBD1, PLCXD1, PLEK, PLEKHB2, PLK3, PLXNC1, PNRC1, PPARG, PPDPF, PPP1R15B, PRAM1, PRCP, PSMB2, PSMD13, PSME4, PTAFR, PTGS2, PTPN6, PTPRE, PXN, QKI, RAB10, RAB11B, RAB1A, RAB5A, RAB7A, RALB, RALGDS, RAP1A, RAP2C, RASA3, RASGEF1A, RASGEF1B, RBM47, RBMS1, RCBTB1, RCC2, RCSD1, REEP5, REL, RHOA, RIN3, RNASET2, RNF13, RNF135, RNF19A, RNF19B, RP2, RPA1, RTF2, RUBCNL, SACM1L, SAMHD1, SAMSN1, SAT1, SBNO2, SCARB2, SCPEP1, SDC2, SDC4, SDCBP, SDHB, SDHD, SEC14L1, SEC61B, SELP, SEMA7A, SEPTIN11, SERINC1, SERP1, SERPINE2, SGK3, SGMS1, SGPL1, SH2B2, SH3BGRL3, SH3BP2, SH3KBP1, SKAP2, SKI, SLA, SLC25A24, SLC25A25, SLC43A2, SLC6A6, SLC9A5, SLK, SMAP2, SMIM30, SNRK, SNX10, SNX3, SOCS3, SPHK1, SPI1, SPPL2A, SPRED1, SQOR, SQSTM1, SRGAP2, SRGN, SSR1, STAT1, STK10, SUCLG1, SUSD6, SWAP70, TAGAP, TALDO1, TAMALIN, TAOK1, TBC1D14, TCIM, TCIRG1, TET2, TFEC, TGM4, TGOLN2, THEMIS2, TIPARP, TKT, TM9SF2, TMBIM6, TMED10, TMEM123, TMSB4X, TNFAIP3, TNFRSF11A, TNFSF15, TNIP2, TOR4A, TPI1, TRAF3, TRANK1, TRIB1, TRIM25, TSC22D3, TSPAN14, TUBB6, TUT4, TXN, UBE2B, UBE2Q1, UBL3, ULK2, USO1, USP15, USP8, VAPA, VCP, VDAC2, VEPH1, VIM, VMP1, VSIG4, WASF3, WDFY3, WDR1, WDR45B, WSB1, YWHAG, YWHAZ, ZBTB21, ZC3H12A, ZEB2, ZFP36L1, ZNFX1, ZYX

Column: mmc2.xlsx-Proliferating_cells-gene
Genes (862): ABCB10, ABCB7, ABCE1, ABCF2, ACAA2, ACAD9, ACADL, ACO2, ACP1, ADA, ADAM10, ADAR, ADCY9, ADD1, ADD3, ADK, AGFG1, AGO2, AGPAT5, AIFM1, AIMP1, AIMP2, AK2, AKAP9, AMD1, AMMECR1, ANAPC1, ANK1, ANKH, ANKLE2, ANKRA2, ANLN, ANP32A, ANP32E, AP2A2, AP2B1, AP2M1, AP3M1, API5, APIP, AQP3, AQR, ARHGAP5, ARIH1, ARL4A, ARMC1, ARPC1A, ASF1A, ASNS, ASPM, ATAD5, ATF1, ATG5, ATP5F1A, ATP5F1B, ATP5F1C, ATP5F1E, ATP5IF1, ATP5MC1, ATP5MC3, ATP5MF, ATP5MK, ATP5PB, ATP5PO, ATP6V0A1, AURKA, BARD1, BATF3, BAZ1A, BAZ1B, BCL2L13, BCLAF1, BDP1, BIRC5, BLVRA, BLVRB, BMS1, BRCA1, BRD3, BRD7, BRI3BP, BTF3, BUB1, BUB1B, BUB3, BZW1, C1D, CACYBP, CALM2, CAND1, CAPRIN1, CASP2, CASP3, CCAR1, CCDC59, CCNA2, CCNB2, CCNC, CCND3, CCNDBP1, CCT2, CCT3, CCT4, CCT5, CCT6A, CCT8, CDC20, CDC5L, CDCA3, CDCA8, CDK1, CDK13, CDK19, CDV3, CDYL2, CENPC, CENPF, CENPH, CENPK, CENPM, CENPQ, CENPU, CEP55, CEP83, CFAP298, CFL2, CHAF1A, CHCHD2, CHCHD5, CHCHD7, CHD4, CHGA, CIAO2A, CIAO2B, CIAPIN1, CISD1, CITED4, CKAP2, CKAP5, CLNS1A, CLPX, CLTC, CLUH, CMC2, CNTRL, COMT, COPG2, COPS2, COPS3, COPS8, COPS9, COXFA4, CPEB4, CPOX, CPSF2, CPSF6, CSDE1, CSE1L, CTBP1, CTCF, CTR9, CUL4B, CYCS, DAZAP1, DBF4, DCAF4, DCK, DCP2, DCUN1D2, DDB1, DDX1, DDX24, DDX27, DDX46, DDX60, DEK, DEPDC1, DGCR8, DHRS7, DHX15, DIAPH3, DKC1, DLD, DLGAP5, DNAJA1, DNAJA4, DNAJB9, DNAJC2, DNAJC7, DNM1L, DNTTIP2, DONSON, DOT1L, DPM1, DR1, DRG1, DRG2, DTD1, DTNBP1, DUT, DYNLT3, DYRK3, E2F1, E2F3, EBNA1BP2, EEF1B2, EEF1D, EIF2S1, EIF2S2, EIF2S3, EIF3A, EIF3B, EIF3D, EIF3F, EIF3J, EIF3L, EIF3M, EIF4A3, EIF4E, EIF4EBP1, EIF4H, EIF5A2, EIF6, ELOC, EMG1, ENAH, ENTPD1, ENTPD5, ENY2, EPB41, EPB42, EPRS1, ERH, ERLIN2, ETF1, ETFA, EVI5, FAM120A, FAM133B, FAM53A, FARSB, FBXO45, FECH, FEM1A, FIP1L1, FKBP3, FKBP4, FOXN3, FOXO3, FRG1, FRRS1, FUBP1, FXN, FYTTD1, G2E3, GAB3, GABRB3, GAPVD1, GAR1, GATAD2A, GATD3, GCLM, GCNA, GFI1B, GHITM, GID8, GLCCI1, GLO1, GLRX3, GLRX5, GMPS, GNA11, GNL3, GPX2, GPX4, GRK5, GSPT1, GSTO1, GTF2A1, GTF2F2, GTF2H5, HAGH, HASPIN, HAT1, HDAC3, HDHD3, HEBP1, HECTD3, HELLS, HEMGN, HERC4, HHLA2, HIC2, HINT1, HIPK1, HJURP, HLF, HMBS, HMGB1, HMGB2, HMGB3, HMGN1, HMGN2, HMGN3, HMMR, HNRNPA0, HNRNPA2B1, HNRNPA3, HNRNPAB, HNRNPD, HNRNPM, HNRNPR, HNRNPU, HP1BP3, HSP90AA1, HSPA2, HSPA4, HSPA4L, HSPA9, HSPD1, HSPE1, HSPH1, HYCC1, IARS1, IFITM1, IGF2BP3, IKZF1, IMMT, INCENP, ING5, INTS13, IPMK, IPO7, IPO9, IQCB1, IREB2, IRF2, ITCH, ITPK1, ITPKA, KARS1, KAT2B, KATNA1, KDM1A, KEL, KIAA0753, KIF11, KIF15, KIF20B, KIF23, KLF3, KNOP1, KPNA2, KRR1, LANCL2, LARP1, LARP1B, LARP4, LARP7, LARS1, LBR, LETM1, LGALS8, LMNA, LMNB2, LMO2, LONP1, LONP2, LRPPRC, LSM3, LSM6, LSM7, LSM8, LUC7L3, LYAR, MAD2L1, MAEA, MAIP1, MAP4K4, MAPK14, MAPT, MAT2B, MATR3, MAU2, MBNL1, MCM3, MCM4, MCU, MCUR1, MDH2, MED1, MED28, METAP2, MGST3, MICOS13, MICU2, MIEF1, MIMS2, MINDY3, MIS18BP1, MKRN1, MLF1, MLLT10, MMADHC, MND1, MPC2, MPDZ, MPHOSPH10, MPHOSPH6, MRPL1, MRPL18, MRPL19, MRPL21, MRPL23, MRPL28, MRPL3, MRPL30, MRPL33, MRPL35, MRPL40, MRPL48, MRPL57, MRPS14, MRPS25, MRPS5, MRPS6, MRPS9, MRTO4, MT-ND6, MTFR2, MTMR8, MYCBP2, MYNN, NAA15, NACA, NAP1L1, NAP1L4, NARF, NARS1, NASP, NCAPD2, NCAPG, NCOA4, NCOA7, NDC80, NDE1, NDUFA10, NDUFA11, NDUFA12, NDUFA5, NDUFA6, NDUFA9, NDUFAB1, NDUFB3, NDUFB4, NDUFB5, NDUFB6, NDUFB8, NDUFC1, NDUFS1, NDUFS3, NDUFS6, NDUFV2, NEK2, NELFCD, NFE2L2, NFIA, NHERF2, NHP2, NIFK, NLRC5, NMRK2, NMT1, NOLC1, NOP14, NOP16, NOP58, NPM1, NR3C1, NSD3, NSRP1, NUBP1, NUCKS1, NUCLEOLIN, NUDC, NUDT16L1, NUDT21, NUDT3, NUF2, NUP210, NUP35, NUP50, NUP85, NUSAP1, NUTF2, OARD1, OCIAD1, OLA1, OPA1, OSBPL1A, OSBPL8, OSGIN1, OTUD6B, PABPC4, PAPOLA, PARP1, PBDC1, PBRM1, PBX4, PCGF6, PCMT1, PCNP, PCNT, PDAP1, PDCD4, PDGFA, PDHB, PDZK1IP1, PEBP1, PEX26, PFDN1, PHB1, PHB2, PHF20L1, PHF5A, PHF6, PIMREG, PLAG1, PLCXD1, PLK1, PLPP7, PNN, POLD3, POLE3, POLR2E, POLR2J, POLR2L, POMP, PPID, PPIG, PPIH, PPM1D, PPP1CB, PPP1R15B, PPP1R2, PPP1R7, PPP1R8, PPP2R5C, PPP4R3B, PPP6R3, PRC1, PRDX1, PRDX3, PRELID1, PRKAG2, PRKAR2A, PRKX, PRPF19, PRPF38B, PRPF39, PRPF40A, PRPF8, PRPS1, PRR11, PSIP1, PSMA4, PSMA5, PSMA7, PSMB1, PSMB3, PSMB4, PSMB7, PSMC1, PSMC6, PSMD12, PSME3, PSME3IP1, PTGES3, PTTG1, R3HDM1, RAB3IL1, RAB8A, RABL6, RAC1, RACGAP1, RACK1, RAD21, RAD23B, RAD50, RALA, RALBP1, RALGPS2, RAN, RANBP1, RANGAP1, RB1, RBBP7, RBM27, RBM38, RBMX, RDX, RESF1, RFC1, RFC2, RFC4, RFXAP, RHAG, RIF1, RMDN3, RNF126, RNMT, RNPS1, RPA2, RPA3, RPF1, RPF2, RPIA, RPL10A, RPL13, RPL14, RPL15, RPL18A, RPL19, RPL21, RPL22, RPL22L1, RPL23A, RPL24, RPL26L1, RPL27A, RPL29, RPL3, RPL30, RPL31, RPL32, RPL34, RPL35, RPL35A, RPL36, RPL37A, RPL4, RPL5, RPL7, RPL7A, RPL7L1, RPL8, RPL9, RPLP0, RPLP1, RPLP2, RPRD1B, RPS10, RPS11, RPS12, RPS13, RPS15, RPS16, RPS2, RPS20, RPS21, RPS23, RPS24, RPS25, RPS27A, RPS28, RPS29, RPS3, RPS3A, RPS6, RPS7, RPS8, RPSA, RRM1, RRM2, RRP1B, RSL1D1, RSL24D1, RTF1, RTRAF, RUVBL1, RWDD1, SAP30L, SDAD1, SDE2, SDHA, SEC24B, SENP6, SERBP1, SET, SF3A2, SF3B6, SFPQ, SGO1, SHCBP1, SIVA1, SKA3, SLBP, SLC10A4, SLC11A2, SLC12A4, SLC16A10, SLC22A4, SLC25A15, SLC30A10, SLC38A1, SLC5A3, SLIRP, SLMAP, SLTM, SMAD4, SMARCA5, SMARCB1, SMARCC1, SMARCE1, SMC2, SMC3, SMC4, SMC6, SMOC1, SNRPB, SNRPB2, SNRPC, SNRPD1, SNRPD3, SNRPF, SNX9, SOD1, SOD2, SOX6, SP3, SPC25, SPDL1, SPTAN1, SREK1IP1, SRPK1, SRSF1, SRSF11, SRSF2, SRSF7, SSB, SSBP3, ST13, ST3GAL5, STAG2, STAM2, STARD4, STEAP3, STK3, STMN1, STMP1, STRADA, STRAP, SUGT1, SUMO1, SWI5, SYNM, TACC3, TAF2, TAF3, TAL1, TARDBP, TBC1D24, TBCA, TCEA1, TCF3, TCP1, TET1, TFDP1, TFRC, THOC7, TIAL1, TIMP3, TLE5, TLN2, TLNRD1, TMEM126A, TMEM131L, TMEM183A, TMEM231, TMLHE, TMPO, TNPO1, TNPO3, TNRC6B, TOMM20, TOMM22, TOMM70, TOP1, TOP2A, TPD52L2, TPP1, TPR, TPX2, TRA2B, TRIM24, TRNAU1AP, TRRAP, TSPAN5, TSPO2, TSR3, TTF1, TTK, TUBB1, TXNDC17, TXNL1, TXNRD1, U2AF1, UBAP2, UBASH3B, UBE2C, UBE2E3, UBE2G1, UBE2I, UBE2V2, UBE4A, UBQLN1, UBR7, UCHL5, UFD1, UHRF1, ULK1, UNK, UPF1, URM1, UROD, UROS, USP1, USP10, USP14, USP16, USP18, VASH1, VCPIP1, VDAC1, VDAC2, VDAC3, VPS13B, VPS35, VRK1, VRK3, WAPL, WBP4, WDR26, WDR43, WDR5, WDR76, WDR77, XPO1, XPO7, YBX1, YBX3, YTHDF2, YWHAE, YWHAG, YWHAH, ZBTB34, ZC3H15, ZFX, ZNF207, ZNF326, ZRANB2, ZW10

Column: mmc2.xlsx-Endothelial_cells-gene
Genes (603): ABI1, ACKR5, ACO2, ACTR1A, ADAM10, ADAM17, ADAMTS12, ADCY2, ADD1, ADD3, ADGRF5, ADGRL4, ADIPOR1, ADM, ADORA2B, ADPRS, AFAP1L1, AFDN, AIDA, AIMP1, AKR1A1, ALOX5AP, AMMECR1, AMOTL2, ANKRD11, ANPEP, AP2A2, AP2M1, AP3B1, APLP2, APOLD1, APP, AQP1, AQP3, AQP9, ARCN1, ARHGAP1, ARHGAP17, ARHGAP21, ARHGAP31, ARHGAP5, ARHGEF12, ARHGEF9, ARL1, ARPC1A, ARPP19, ATF3, ATP11C, ATP1B3, ATP2B1, ATP2C1, ATP5ME, ATP5MJ, ATP5PO, ATRX, BCAT1, BCL2L10, BICD2, BMP4, BMP6, BMPR2, BOD1L1, BRI3BP, BRK1, BTG2, CALCRL, CALD1, CALM1, CALM2, CANX, CARHSP1, CAT, CAV1, CAVIN2, CBX3, CCDC126, CCDC80, CCDC88C, CCDC93, CCN1, CCN2, CCND1, CCND2, CCNI, CCNYL1, CCPG1, CD151, CD2AP, CD81, CD82, CD9, CD93, CD99, CDC42BPB, CDC50A, CDH5, CEBPD, CEMIP, CEMIP2, CERT1, CETP, CFL2, CFLAR, CGNL1, CHIC2, CIRBP, CLDN5, CLEC14A, CLIP1, CLPTM1L, CLTC, CNN3, CNOT6, COL4A1, COL4A2, COMMD2, COPS8, COTL1, COXFA4, CPE, CREM, CRK, CRYL1, CSNK1A1, CSNK1D, CSRNP1, CSRP1, CTBP2, CTDSPL, CTNNA1, CTNNB1, CTSB, CTSH, CTSL, CXADR, CYFIP1, DAZAP2, DDOST, DEGS1, DIP2B, DISP1, DLC1, DLL4, DNAJA4, DSE, DTNBP1, DUSP1, DUSP6, DYNC1H1, DYNC1I2, DYNLRB1, DYNLT3, EDNRB, EEA1, EGFL7, EGLN1, EGR1, EHD3, ELF2, ELK3, ELK4, ELOVL7, EMC6, EMC7, ENPP3, EOGT, EPAS1, EPB41L2, EPS15, ERAP1, ERG, ERLIN2, ETS1, FAM13B, FAM32A, FAM3C, FCHO2, FCHSD2, FERMT2, FGD5, FGFR1OP2, FKBP1A, FKBP9, FLI1, FLT1, FLT4, FNBP1, FNBP1L, FNDC3A, FOS, FRZB, FSCN1, FYN, FZD4, FZD8, GABRB3, GADD45B, GALNT18, GATA4, GATAD2A, GGT5, GJA1, GNA11, GNAI2, GNB1, GNB4, GNG10, GNG7, GNS, GOLIM4, GOLM2, GOLPH3, GPC4, GRTP1, HECTD1, HEG1, HERC2, HES1, HES4, HEXIM1, HHEX, HIPK2, HIPK3, HM13, HNRNPDL, HOXA5, HPCAL1, HPGD, HS3ST1, HSBP1, HSP90AA1, HSP90B1, HSPA8, HTRA1, HYOU1, ID3, IER5, IFNAR2, IFNGR2, IGF1R, IGF2, IGFBP5, IGFBP7, IL31RA, INPP5A, INSR, IQSEC1, IRF2BPL, ITGA1, ITGA9, ITGB1, ITM2B, ITSN1, IVNS1ABP, JAG2, JAM2, JCAD, JPT1, JUN, JUND, JUP, KANK3, KDELR2, KDR, KIF26A, KIF26B, KIF5B, KLF2, KLF4, KLF7, KMT2E, KRAS, LAMA5, LAMC1, LAMP1, LATS2, LAYN, LBH, LDB2, LEPROT, LETM1, LGALS8, LGMN, LIMS2, LMAN1, LPAR6, LRATD2, LRRC70, LRRC8C, LRRK2, LUZP1, LYVE1, MACF1, MAEA, MAF, MAFF, MAGT1, MAP1LC3A, MAP4, MAP4K4, MAP7D3, MAPK1, MAPK11, MARCHF2, MARCKS, MBNL2, MCAM, MCF2L, MCU, MDH1, ME1, MEF2A, MEIS2, METAP2, MFAP3, MGAT2, MGAT4A, MGAT4B, MGAT5, MGLL, MMD, MMRN2, MORF4L1, MPDZ, MRAS, MTMR8, MXD4, MYCT1, MYH10, MYLIP, MYO10, MYO1C, NCEH1, NCKAP1, NDFIP1, NDFIP2, NDUFA11, NDUFA8, NECTIN3, NFAT5, NFIA, NHERF2, NIPBL, NKTR, NOTCH1, NR2C2, NR2F2, NR5A2, NRARP, NRP1, NRP2, NUS1, NXN, OAZ2, OIT3, PAFAH1B1, PAIP2, PALD1, PBX1, PCSK2, PDCL, PDIA4, PDIA5, PDIA6, PDK4, PDLIM1, PEAK1, PECAM1, PEPD, PHACTR2, PHLDB2, PITPNC1, PLEKHO1, PLOD2, PLPP1, PLPP3, PLVAP, PLXDC2, PLXND1, PODXL, POLR2C, POMP, PPFIBP1, PPIB, PPM1F, PPP3CA, PPP3R1, PRCP, PREX2, PROS1, PRPS1, PRRC2B, PRRG1, PSMD1, PTBP1, PTEN, PTPRB, PTPRM, PURA, PXDN, PXK, PXN, QKI, RAB11B, RAB12, RAB14, RAB22A, RAB27B, RAB2A, RAB30, RAB3IL1, RAB6A, RAB7A, RABGAP1L, RAD23B, RAI2, RALB, RAMP2, RAP1B, RARRES1, RBMS1, REEP5, RELL1, RELN, REPS1, REPS2, RERE, RGL1, RGS2, RGS7BP, RHAG, RHOJ, RND3, RNF13, ROBO4, RPA1, RPIA, RPN1, RPN2, RRAS2, RSU1, RTN4, RUNX1T1, RXRA, S1PR1, SAR1B, SASH1, SBNO2, SDC1, SDC4, SDCBP, SDF4, SDHD, SEC11C, SEC62, SECISBP2L, SELENOF, SELENOP, SEMA6A, SEPTIN11, SEPTIN5, SEPTIN7, SERINC1, SERINC3, SERPINH1, SFT2D1, SH3BP5, SH3GLB1, SH3TC1, SHISA5, SKI, SLC12A4, SLC16A12, SLC25A25, SLC25A5, SLC38A2, SLC44A2, SLC48A1, SLC6A4, SLC7A5, SLC9A7, SLCO2A1, SMAD4, SMIM14, SMIM30, SNAP23, SNX2, SNX3, SNX5, SNX9, SOCS3, SORBS1, SORBS3, SOX18, SOX7, SPAG9, SPARC, SPIN1, SPPL2A, SPRED1, SPRED2, SPTAN1, SPTBN1, SQSTM1, SRGAP1, SSR2, ST3GAL1, STAB2, STRN3, SUCLG2, SULF2, SVIL, SVIP, SWAP70, SYAP1, SYNM, SYTL2, TACC2, TACC3, TAX1BP1, TBC1D4, TCF3, TCF4, TCIM, TEK, TENT5A, TFPI, TGFBR3, TGM2, THBD, THBS1, THYN1, TIMP3, TLE5, TLNRD1, TM9SF3, TMBIM4, TMBIM6, TMC7, TMED5, TMED7, TMEM167A, TMEM37, TMEM50B, TMEM59, TMEM9B, TMF1, TNPO1, TNS1, TOP2B, TP53I11, TPCN1, TPD52L2, TPM1, TPM4, TPRG1L, TRIM8, TSC22D1, TSC22D3, TSPAN14, TSPAN18, TSPAN3, TSPAN6, TSPAN9, TUBB6, TXNDC17, TYRO3, UAP1L1, UBAP2, UBE2I, UBE2Q1, UBE2Q2, UBQLN4, UBXN4, UGCG, UGP2, USP48, USP8, VAPB, VDAC3, VEPH1, VEZF1, VPS37B, VWA1, WASHC2C, WASL, WWC3, WWP1, WWTR1, XXYLT1, YIPF4, YIPF5, YWHAB, YWHAE, YWHAQ, ZBTB46, ZC3H13, ZCCHC24, ZCRB1, ZDHHC14, ZFAND3, ZNF362, ZNF644

Column: mmc2.xlsx-Heterophils-gene
Genes (317): ABHD6, ABI1, ABRACL, ACP2, ACSL1, ACSL4, ACTB, ACTR2, ACTR3, ADAM19, ADIPOR2, ADORA2B, ADSS2, AFF4, AKIRIN2, ALOX5, ALOX5AP, ALS2CL, AMFR, ANKRD11, ANKRD12, ANKRD17, ANKRD22, ANTXR2, ANXA1, ANXA11, APBB1IP, AREG, ARF6, ARHGAP45, ARHGDIB, ARHGEF18, ARID4A, ARID5B, ARL6IP5, ARPC1B, ARPC2, ARPC3, ARPC5, ARSB, ATF3, B2M, B3GNT2, BACH1, BAZ1A, BCAP29, BIRC2, BLMH, BNIP3, BST1, BTG2, CARS1, CAST, CCL26, CCND3, CCNG2, CCNI, CCPG1, CD200R1, CD44, CD47, CD9, CDC34, CDKN1B, CEBPA, CEBPB, CEBPD, CERS2, CHFR, CHST13, CMPK2, CNOT9, CNP, CPEB4, CREM, CRLF3, CSDC2, CUX1, CXCL8, CYRIB, CYSTM1, DDA1, DDX60, DIAPH2, DNAJB9, DNAJC7, DSTN, DTX3L, DUSP1, DUSP7, ECM1, EFCAB14, EFHD2, EHD4, EIF4G3, ELL, EMB, ENPP4, EPHX1, EPN2, EPSTI1, ERP44, ETS2, EVI2B, F10, F13A1, FAM107B, FBXL5, FGL2, FHIP2A, FLI1, FMNL1, FNIP1, FOSL2, G0S2, GALNT1, GAPDH, GCH1, GINM1, GLIPR2, GLRX, GMFB, GNA13, GNAI2, GNAI3, GNB1, GNG5, GPI, GPX1, GRB2, GSDMA, HBEGF, HERPUD1, HNRNPLL, HSPA4, ICOSLG, IFIH1, IFNGR2, IGSF6, IL16, IL1R2, IL1RAP, IRAK2, ITGAV, ITM2B, ITSN2, JAK1, JAK2, JMJD1C, KDM7A, KLF4, LAPTM4A, LAPTM5, LASP1, LCP1, LDHA, LIMD2, LMNB1, LNPEP, LONRF3, LPCAT2, LPGAT1, LRRFIP1, LSP1, LY75, LYN, LYSET, LYZ, MAF1, MAP3K3, MAPK11, MAPK14, MAPKAPK2, MARCHF6, MCL1, MGST1, MGST2, MICAL2, MID1IP1, MIER1, MITD1, MKNK1, MLKL, MORC3, MTDH, MTMR3, MTPN, MXD4, MYH9, MYO9B, NADK, NAMPT, NCF4, NCOA7, NDEL1, NFIL3, NFKB1, NFKBIA, NFKBIZ, NHERF1, NINJ1, NMI, NOCT, NOS2, NT5C3A, NUCB2, OAT, OAZ1, OGFR, P2RY13, PABPC1, PAK2, PAM, PARP9, PARVG, PDE3B, PGD, PGK1, PIK3AP1, PIK3R5, PIM3, PKM, PLEK, PNRC1, PPM1B, PPP1CB, PPP1R12A, PRAM1, PSMD13, PSME4, PTAFR, PTP4A1, PTPN6, PTPRC, PTPRE, PXK, RAB11B, RAB21, RAB32, RABGAP1L, RAC2, RALB, RAP1A, RAP1B, RAP2C, RELL1, RHOF, RNASET2, RNF10, RNF11, RNF130, RNF19A, ROCK1, RPA1, S100B, SAMHD1, SAMSN1, SAT1, SEC62, SELP, SERPINE2, SGMS1, SGPP1, SH3BGRL, SH3BGRL3, SH3BP5, SHISA5, SKAP2, SLA, SLC16A3, SLC35D1, SLC6A6, SMAP2, SNX20, SPI1, SRGN, STK10, STK17B, STK26, SUN2, SUSD1, SUSD6, SWAP70, SYNE1, TAGAP, TALDO1, TKT, TNFAIP3, TNIP2, TOP1, TPI1, TRAF3, TRANK1, TRIB1, TRIM25, TSPAN14, TSPAN32, TUT4, UBE2D3, UBE2L3, UPF2, UPF3B, USP18, VAPA, VCL, VIM, WDR1, XPO6, YIPF4, YPEL5, YWHAZ, ZBTB44, ZC3H12A, ZFAND3, ZFP36L1, ZNFX1, ZYX

Column: mmc2.xlsx-Hepatocytes2-gene
Genes (464): A2M, AADAC, ABCD3, ACAA1, ACAA2, ACACA, ACAD9, ACADL, ACAT1, ACAT2, ACBD5, ACLY, ACO1, ACOX1, ACOX2, ACSL5, ACSS2, ACSS3, ADK, ADSL, AGMO, AGPAT3, AGT, AHCY, AHSG, AIFM1, AIG1, AK4, AKR1D1, ALB, ALDH1A1, ALDH4A1, ALDH7A1, ALDH9A1, ALDOB, AMACR, AMBP, ANKRD9, AP3M1, APMAP, APOA1, APOA4, APOB, APOC3, APOH, AQP9, AREG, ARL4A, ARPC1A, ARSI, ATP5F1A, ATP5F1B, ATP5F1C, ATP5F1E, ATP5IF1, ATP5MC1, ATP5MC2, ATP5MC3, ATP5ME, ATP5MF, ATP5MG, ATP5MJ, ATP5MK, ATP5PB, ATP5PD, ATP5PF, ATP5PO, BCO1, BET1, BORCS6, BPNT1, C1R, C1S, C5, C6, C8B, C8G, C9, CA5A, CAMKK2, CAT, CD2AP, CD36, CDO1, CERS2, CFI, CFL2, CHCHD10, CHCHD2, CHDH, CISD1, CITED4, CLDN1, CLPTM1L, CLUH, CMPK2, COMT, COP1, COPG1, COPS9, COXFA4, CP, CPB2, CPT1A, CTH, CTNNB1, CXADR, CYCS, DAP, DBI, DCXR, DDT, DECR2, DHRS7, DIO2, DLAT, DLD, DMGDH, DPM1, DPYD, ECI2, EGFR, EGLN3, EI24, EIF4EBP1, ELOVL6, EMC7, ENO1, ENTPD5, EPAS1, ERLIN2, ESD, ETFA, ETFDH, ETNPPL, F2, F5, F7, FABP1, FADS1, FADS2, FAH, FAM193B, FAM234A, FASN, FAU, FBXO9, FDX1, FETUB, FGA, FGB, FGF19, FGG, FH, FNBP1L, FNDC3B, FOXO3, FTCD, FZD8, G6PC1, GAMT, GAPDH, GART, GATM, GC, GCH1, GCHFR, GCLM, GCSH, GDA, GHITM, GINS1, GLO1, GLUD1, GLUL, GMPS, GNPNAT1, GOLIM4, GOT1, GOT2, GPAM, GPD1, GPI, GPR146, GPT2, GPX3, GPX4, GRHPR, GSTK1, GSTZ1, HAAO, HABP2, HACD2, HADHB, HAGH, HAL, HDLBP, HGD, HGFAC, HHEX, HIGD1A, HLCS, HLF, HMGCR, HMGCS1, HMGCS2, HPD, HPGDS, HRG, HSD17B12, HSD17B4, HSPD1, HSPE1, IDH1, IDH2, IFT20, IGFBP1, IL13RA2, INSIG1, IP6K2, ITIH2, ITIH4, KCNK1, KDSR, KIF21A, KNG1, LACTB2, LAPTM4A, LCAT, LDHA, LDHB, LEAP2, LIPC, LMAN1, LONP2, LPIN1, LRRC58, LSS, MAP1LC3A, MAP7D2, MAT1A, MBL2, MBNL2, MCFD2, MDH1, MDH2, ME1, MGST1, MGST2, MGST3, MIB2, MIF, MINPP1, MKLN1, MMD, MPC1, MPC2, MRPS23, MRPS25, MSMO1, MT-ATP6, MT-ND1, MT-ND2, MT-ND3, MT-ND4, MT-ND4L, MT-ND5, MT-ND6, MTHFD1, MTTP, MYO1B, N4BP2L1, NADK2, NBR1, NCOA4, NDRG1, NDUFA10, NDUFA11, NDUFA12, NDUFA2, NDUFA5, NDUFA7, NDUFA8, NDUFA9, NDUFAB1, NDUFB1, NDUFB10, NDUFB2, NDUFB4, NDUFB5, NDUFB8, NDUFC1, NDUFS1, NDUFS3, NDUFS5, NDUFS6, NDUFS7, NDUFV2, NDUFV3, NID2, NIPSNAP3A, NIT2, NNT, NOXO1, NPDC1, NR5A2, NT5C2, NT5C3A, NT5DC2, NUB1, NUDT5, OAF, OAT, OSBPL1A, OSGIN1, OTUD1, PAH, PANK1, PARK7, PBLD, PCBD1, PCBD2, PCDH10, PCSK9, PCYT2, PDHB, PDHX, PDIA4, PDIA5, PDK1, PDXDC1, PDXK, PEBP1, PEMT, PEX5, PFKL, PGK1, PGM1, PGRMC1, PHGDH, PHLDA2, PIK3CA, PINK1, PIPOX, PLA2G12A, PLG, PPA1, PPARA, PPAT, PPDPF, PPDPFL, PRDX3, PRDX4, PRDX6, PROC, PROS1, PROX1, PROZ, PRPS2, PRRT1B, PSAT1, PSPH, PTGR1, QDPR, QPCT, RAB30, RAB5IF, RAB6A, RABEP1, RAD54B, RAI2, RASD1, RBP4, REG4, RGN, RHEB, RIDA, RIOK3, RNF138, ROMO1, RPS27L, RRBP1, RTN4, SAA2, SAR1B, SCD, SCP2, SDC1, SDC2, SEC23A, SEC63, SERPINA10, SERPINC1, SERPIND1, SERPINF1, SERPINF2, SHMT1, SHMT2, SLC16A1, SLC16A10, SLC16A2, SLC22A23, SLC25A1, SLC25A20, SLC25A25, SLC25A3, SLC25A6, SLC26A5, SLC33A1, SLC35B1, SLC37A4, SLC38A2, SLC38A3, SLC38A4, SLC51B, SOD1, SOD2, SORD, SOX6, SPP2, SQSTM1, SSTR1, ST13, ST3GAL5, ST8SIA6, TAPT1, TAT, TDO2, TENT5A, TF, TINAG, TM4SF4, TMBIM6, TMEM135, TMEM35B, TMEM41B, TMEM97, TMT1A, TNFRSF6B, TOLLIP, TOMM7, TPI1, TPMT, TRAM1, TSPAN3, TSPAN9, TTC36, TTPA, TTR, TUT7, TXN2, UBXN4, UGP2, UPB1, UPP2, UROC1, VEGFA, VPS37B, VTN, XDH, YPEL1, ZFAND6, ZNF462, ZNF609
